Paper: PMC11598493
Gene lists read by software from the paper's tables and supplementary files (Rummagene). Names were converted to human gene symbols, whatever the organism studied; row order is not kept.

Column: sensors-24-07247.nxml-Table_3-Point_No
Genes (10): CRB1 IMPDH1 PRPF31 PRPF8 RHO RP1 RP2 RP9 RPGR TULP1
